Paper: PMC13793637
Source: Rummagene, which extracts columns of genes from supplementary tables. Genes are given as human symbols even where the study used another organism, and not in the table's order.

Column: v1.xml-Table_2-Gene
Genes (13): HARS2 WDR73 CYP2R1 EZH1 ACIN1 CPSF7 PROSER3 NPHP3 BRD8 HOOK2 RBP5 ZNF445 CELF1
